Source: Rummagene, which extracts columns of genes from supplementary tables. Genes are given as human symbols even where the study used another organism, and not in the table's order.

Genes (26): IL17A IL7 IL4 IL2 LIF IL3 IL10 KITLG CCL5 IL15 CCL7 LTA IL13 MIF IL18 VEGFA HGF TNFSF10 TNF IFNG IL6 CCL27 CXCL9 IL9 IL5 NGF
Column: JMV-97-e70511-s001.docx-1-Unnamed_0; JMV-97-e70511-s001.docx-2-Unnamed_0; JMV-97-e70511-s001.docx-3-Unnamed_0; JMV-97-e70511-s001.docx-4-Unnamed_0

Paper: PMC12288109
